Paper: PMC12881102
Source: Rummagene, which extracts columns of genes from supplementary tables. Genes are given as human symbols even where the study used another organism, and not in the table's order.

Column: 10654_2025_1282_MOESM2_ESM.docx-0-Protein_Gene_Symbol
Genes (23): APLP1, ART3, ATP1B2, CACNA2D3, CNTN1, CST2, DKK3, DNER, HS6ST3, IGFBP1, IGLON5, LSAMP, MSMP, NCAM1, NCAN, NOTCH1, PTPRD, SEZ6L, SLITRK1, SLITRK3, TMEM132B, UNC5D, WFIKKN2

Column: 10654_2025_1282_MOESM2_ESM.docx-0-Protein_Gene_Symbol_1
Genes (22): CFB, CRP, DCUN1D1, FABP3, FABP4, FSTL3, GOLM1, HSPA1B, HTRA1, IL1RN, INHBC, INS, LEP, NSF, PTGR1, SAA1, SCG3, SERPINE1, SULF2, TLR5, TMEM132D, UST

Column: 10654_2025_1282_MOESM2_ESM.docx-1-Gene_Symbol
Genes (45): APLP1, ART3, ATP1B2, CACNA2D3, CFB, CNTN1, CRP, CST2, DCUN1D1, DKK3, DNER, FABP3, FABP4, FSTL3, GOLM1, HS6ST3, HSPA1B, HTRA1, IGFBP1, IGLON5, IL1RN, INHBC, INS, LEP, LSAMP, MSMP, NCAM1, NCAN, NOTCH1, NSF, PTGR1, PTPRD, SAA1, SCG3, SERPINE1, SEZ6L, SLITRK1, SLITRK3, SULF2, TLR5, TMEM132B, TMEM132D, UNC5D, UST, WFIKKN2
